Source: Rummagene, which extracts columns of genes from supplementary tables. Genes are given as human symbols even where the study used another organism, and not in the table's order.

Genes (96): PADI4, TOP2A, RAPSN, CA4, SLC6A4, MPO, SLC4A1, NUP214, PCSK1, ANG, HBD, TACC3, SNCA, PDE6H, ALOX12B, CD151, RTN2, HOXB1, MYLK, COL1A1, TNF, IRS2, TUBB3, RYR2, COL10A1, IFNAR2, SLC1A3, IL1RN, SERPINA1, ALOX5, OLR1, CYP27A1, SCD, SIL1, NCF4, GP1BA, PHOX2A, CEBPE, CLC, TUBA1A, SNAI2, GSN, DYSF, ITGAM, TSPAN12, ELANE, RETN, PHOX2B, ALPL, MC3R, LYL1, HP, F5, RGR, TPM1, KL, TALDO1, BCL3, RLBP1, FCGR3B, EPB42, ARG1, CXCR1, VNN1, FTCD, XK, BCL6, EPAS1, DSC2, CSTA, MSX1, ITGB4, SPTB, ITGA2B, MMP9, PYGL, GYG1, NFKBIA, C1S, NECTIN1, AMN, AGTR2, WNT1, NOTCH3, HBB, ACTN1, TAL1, TLR2, CHI3L1, SLC6A8, TACSTD2, GABRB3, SLC11A1, STXBP2, CSF2RB, INSR
Column: 12859_2013_6782_MOESM3_ESM.csv--Gene_symbols
Caption: categories are strongly associated with the SARS infection (see Figure 1 and Additional file **3**)  Additional file 3: Table S3. The gene-disease association related to the SARS infection with the different categories of diseases. (CSV 13 KB)

Genes (107): PEX14, BCS1L, LCK, CRX, SC5D, CTNS, NME1, AKT3, AQP1, XPA, ALG8, CP, NR3C1, FOXE3, TGFBI, CSTA, AANAT, CCR5, COL6A2, IGF1R, PDGFRA, EYA1, NNT, SLC25A4, CAT, ESR1, NDUFV1, BSCL2, PML, FKRP, TNF, MEN1, F5, PITX3, CDK5RAP2, WWOX, CLN6, HBA1, CSF1R, CHRNA1, SLC12A3, TGFBR2, SLC2A1, STRC, GALC, FAH, KLF6, ACADM, PTPRC, TNFSF4, OPN1LW, KCNMA1, PRKCA, SLC40A1, SIM1, MMP2, BMPR2, NSMF, SLC6A8, NFKBIL1, TERT, CACNA1S, LEMD3, PGAM2, TNFSF11, ALDOA, RAI1, ABCA1, TNFRSF13B, PEPD, CNGA1, HNF4A, SLC6A19, FTSJ1, PTPN11, JPH3, ALX4, TGFB1, RAB27A, VDR, TGFB2, F7, FUCA1, COL5A2, FXYD2, EIF2B1, TNFRSF10B, OPTN, SLC1A3, LEF1, TNFRSF11B, HBA2, IGF2, SCO2, HSPB8, LDLR, KERA, HADHB, C1S, ELN, TPM1, PDGFRL, FOXC2, TGFBR1, THRA, COL4A1, KLK4
Column: 12859_2013_6782_MOESM4_ESM.csv--Gene_symbols
Caption: categories are strongly correlated with the HIV infection (see Figure 2 and Additional file **4**)  Additional file 4: Table S4. The gene-disease association related to the SARS infection with the different categories of diseases. (CSV 15 KB)

Genes (186): IGDCC4, EYA1, HSPB8, GPM6B, H2BC3, BMPR2, NBEA, MATN2, DMXL1, CSF1R, TGFBI, CSTA, PRKCA, GZMA, PTPN11, BCS1L, KLF6, ARHGEF7, TGFB2, GSTT1, PDGFRA, LTBP4, CXCR4, TGFB1, CACNA1S, ADAM33, AK4, RHOU, IGSF3, SLC12A3, DUSP14, AZU1, NFKBIL1, SLC2A1, SLC1A3, SCO2, ITIH5, PSMD13, PTER, ZNF217, COL11A1, OPN1LW, ANTXR1, MAFF, ABCA1, LRRFIP1, MMD, GPR34, CNGA1, DNAJC27, THRA, PLEKHG2, COL5A2, RPL35, HADHB, FOXC2, SRGN, FAM184A, ADCYAP1R1, FGL2, CAT, NNT, PML, MS4A4A, TNFRSF11B, TDRD6, PDGFRL, TPM1, RAB27A, TRA2A, HLA-DMA, F7, ELN, CEP68, UBE2H, PEPD, CHRNA1, TERT, ESR1, FTSJ1, ALG8, PRSS23, MEN1, KCNMA1, CD2, KLK4, CTNS, PSMB10, FOXE3, SRPK2, OSBPL3, RAI1, RPL10A, UNC5B, HLA-DQB1, AANAT, COL6A2, DENND1B, TNIK, TNFSF11, VAV3, OLFM4, PLEKHH2, SORBS2, EIF4A1, SLC25A4, IPO5, LEMD3, LEF1, RBM38, TNFRSF10B, SLC6A19, VDR, TNFSF4, OPTN, RAPH1, CRNKL1, KCND3, SC5D, SLC6A8, SIM1, GALC, RUNX2, FNBP1, TGFBR2, MDM4, HNF4A, CCR1, GEM, WASHC4, NR3C1, CXCR2, RSBN1, CDK5RAP2, SERTAD1, PITX3, EIF2B1, STRC, DYRK2, NDUFV1, CRX, KLHL13, NEBL, F5, COL4A1, FABP4, TNF, C1S, ACADM, PLXDC1, KERA, LDLR, FKRP, XPA, SLC16A6, ALX4, CP, FUCA1, CAMP, PGAM2, NSMF, PEX14, LUM, PDE4B, FXYD2, BET1, BSCL2, LCK, NUP58, AQP1, PTPRC, CLN6, BOC, N4BP2L2, TNFRSF13B, WWOX, JPH3, CKAP2, SLC40A1, TUT7, AKT3, MMP2, RGCC, TGFBR1, FAH, NME1
Column: 12859_2013_6782_MOESM2_ESM.xlsx-5372669651173624_add2-Gene_symbols
Caption: 71 genes were up regulated and 115 genes were down regulated (see Additional file **2**)  Additional file 2: Table S2. Highly statistical significantly differential expressed genes between HIV and control group. (XLSX 21 KB)

Genes (269): NT5E, SACS, TRMT11, CYP27A1, GRIN2D, MAN1C1, ITK, RECK, HS3ST1, ARL4C, PIGN, TSPAN4, KNG1, ZNF140, EIF4B, UTRN, GINS2, DACH1, SLC2A3, ZFX, H1-2, NAP1L3, TXK, PRM1, LUM, MDM4, RNASE2, SLPI, C3AR1, SLC6A8, SSX5, NCR3, TSPAN12, PDLIM5, CD2AP, ADM, TIA1, BPI, TST, CXCR1, TK1, SPIN1, PEX1, CREBZF, THEM6, PCDHA5, S1PR1, BUB3, CHI3L1, ABLIM1, AP4E1, BIRC5, ADAMTS1, CRISP3, MOCS2, CEACAM6, RYR2, MEF2D, RRM2, PYGL, NAMPT, KLRD1, ABCD2, TCEA2, ARG1, CD247, RGR, CENPF, EIF1AY, MSH2, RLBP1, TCN1, SMAD4, EGR1, OVOL1, ZNF134, NR3C2, DYSF, CDK10, KLRB1, EPAS1, S100P, LMAN1, SSR3, CAMP, RCN2, ALOX5, ADH5, ETS1, ZNF217, RIPK1, MMP8, MBNL2, MS4A1, ISL1, PTCH1, CEACAM8, CLEC5A, NMT2, CXCL2, PGLYRP1, CLDND1, THBS4, ZNF345, MLLT10, ANXA3, BACH2, GADD45A, SH2D3A, NRP1, RNASE3, BASP1, GRB10, ERAP2, RALGPS1, PLXDC1, AKAP11, PADI4, CDC14A, ADARB1, FOXO3, KCNJ15, CDC20, OLR1, MIA, TNFRSF25, CCT2, OSGEPL1, ACSL1, KPNA5, VNN1, ITGA2B, AZU1, ATM, HSF2, ELANE, LIN7C, CEBPE, LPAR6, IL21R, LTBP3, COLQ, FANCF, MSRB1, CLEC2D, CMKLR2, TALDO1, LTF, JUP, F2R, IL1R2, ATP5F1C, PTPN21, STAT4, BTN3A3, MAP1B, NLE1, DMTN, SLAMF7, PTER, KLRG1, MMP9, SLC4A1, SPAG8, PCOLCE2, TMEM50B, BIRC3, SLC4A7, EML4, INSR, BCL6, NFIL3, DYRK2, POLM, IRS2, CASP8AP2, S100A12, BMAL1, HBD, CD248, HIPK3, TRAF5, EIF2S3, RAB13, EXOC5, CCR7, NELL2, PPID, KLRC3, QSOX1, ST6GALNAC2, MRTO4, FCGR3B, MGAM, PRKACB, SLC1A3, RASA3, UTP25, KCNA3, RAPSN, AQP9, RASA2, STAT1, CLSPN, NFKBIA, CTSG, ITGA6, TNKS, FKBP5, H2BC3, HBQ1, BTN3A2, CR2, MS4A3, GAS7, DEFA4, HLX, MPO, ANG, LEF1, SGPP1, RCAN3, HP, MMP25, GNS, BCL11B, CRIP2, PTX3, SIL1, CD24, BCL3, MC3R, TNFSF8, CDHR5, CXCR5, CACNA2D3, FASLG, KRIT1, CD177, MED6, TMOD3, AASDHPPT, RRAGD, PRSS23, MAFG, IL7R, MED17, SCML1, NUDT21, TPM2, FPR1, DRG2, CXCL1, ALDH5A1, TNFAIP6, GABPA, EIF1AX, C1orf21, ANKH, ZNF74, IL2RB, TIMP2, KIF20A, PHC1, PSIP1, PURA, PRKCH, CYP4F3, LCN2
Column: 12859_2013_6782_MOESM1_ESM.xlsx-5372669651173624_add1-GeneSymbol
Caption: infected patients, compared to normal subjects using oligo-nucleotide microarrays from the NCBI GEO ( http://www.ncbi.nlm.nih.gov/geo/query/acc.cgi?acc=GSE**1**)  Additional file 1: Table S1. Highly statistical significantly differential expressed genes between SARS and control group in PBMCs. (XLSX 26 KB)

Genes (219): ATRX, NHSL3, MTCL2, MUC5AC, PLXNA1, SF1, TMEM184B, POM121, HRH1, TNPO1, TCF7L2, MITF, POFUT3, ADPRM, RHEBL1, EP400, NFKBIA, RAI1, B4GALT7, ZNF671, EHD2, THAP1, TMEM132A, ZC3H12A, LYSMD3, IRF2BP2, PUS3, KDELR1, ZNF8, POTEE, ZNF3, PRMT2IP, MON1B, ANKRD49, DUSP1, MELTF, EEIG1, DDR1, MYNN, MAP4, FOS, ZNF507, ZNF432, ZMIZ1, FBRSL1, PHC3, EPHA10, EIF4B, ZNF292, SLC7A5, TMEM164, SLC27A1, FAM222B, SYTL3, KIFC3, ZNF84, WIPF2, TUBB2A, SMPD4, RPP14, HSPA6, MLXIP, NUP210, FUT5, NCOR2, SF3A1, ATG16L2, PIGA, TRIP11, SETDB2, CBX6, KLHL11, RESF1, SACK1H, PSPC1, RBM5, SLC20A2, GSPT2, BLOC1S2, MEGF8, GULP1, IFIT2, YOD1, TCF3, RBM18, ZNF658, LOXL1, MBIP, EGLN1, ABCC3, PKNOX1, EGR1, ZCCHC10, AFTPH, ELP4, UPF1, SREBF1, ZBTB35, MGRN1, DCUN1D3, SUCO, SLC25A23, ULK1, CUX1, SEC13, LRFN3, ZNF416, RMND5A, TAPBP, NR4A1, MALL, CDH1, MAPK8, AHNAK2, RNF44, ZNF189, CHD2, SLC7A1, ZFP36L2, PPP1R13L, UBR1, FA2H, PTRH1, KBTBD11, MYADM, COQ8A, PLXND1, BRD4, PYGO2, LONRF3, MRPL46, GEM, NPAS2, ZNF438, DESI1, CD81, WAC, CDT1, UBAP1, EPPK1, NEURL3, ZBTB11, GRAMD2B, SLC25A32, DERL2, TET2, SHANK2, MTF2, FZD8, USB1, ARHGAP1, MNT, ZNF17, EPC1, GCNT3, TIMM10B, ITPR3, PKD1, MUC1, GTPBP10, SOD3, NFIC, TDG, ARHGAP12, GAA, ZNF436, HNRNPC, MAP2K3, WIZ, NCOA6, ORC5, DENND1A, ZNF268, ZNF554, FTH1, KLHL21, HLA-B, CXCL2, LARP4, MAP2K4, GATD1, CREB5, CEACAM5, ZNF575, ZMIZ2, ZNF473, PLEC, DDIT3, ABL2, KEAP1, CDKN2AIP, KIAA1549L, VCF1, SLA, SCAPER, PAPOLA, ATF2, N4BP2, ADH1C, ZNF185, B4GALT1, SSX2, FBRS, PLXNB2, INTS6, PCBP2, GNPAT, FNTA, NECTIN1, ADAM8, FAM91A1, ZNF613, REL, NDUFS6, ZC3H14, E2F6, FLRT3, MAOB, HCFC2
Column: 12859_2013_6782_MOESM12_ESM.xlsx-5372669651173624_add12-GENE_SYMBOLS
Caption: highly significant (see details in the Additional file 11: Table S11 and Additional file **12**)  Additional file 12: Table S12. Highly statistical significant differentially expressed genes between MERS-CoV and reference group (Mock) in lung epithelial cells. (XLSX 21 KB)

Genes (187): DDIT3, DNAJB9, PPP1R15A, PLAUR, XAF1, IFI16, PARP14, PMAIP1, PHF11, XRN1, FST, NFKBIA, ETS2, HSPA5, ERAP2, TLR3, BST2, CFLAR, IFIT2, CLIC4, RCAN1, MT1X, TRIM22, NUB1, CDCA5, FANCI, GIMAP2, FOXM1, MX2, UBE2L6, CDKN3, CXCL8, TRIM14, IFI35, SLC39A10, CENPN, TRAFD1, SLC25A28, PTX3, IFIT5, SAMD9, NCOA7, SEC16B, CEACAM1, IFIH1, CASP1, DDX60, IRF1, KIF2C, TNFSF15, PRC1, SPC25, IFNB1, STAT1, ZNFX1, BUB1B, IRF7, CCNA2, CDCA8, NCAPH, TNFSF10, TAP1, KIF4A, PSMB8, PARP10, MT2A, ESPL1, TDRD7, GBP1, RSAD2, CLTRN, SP110, IDO1, FMR1, OAS3, TPX2, MT1H, PML, PIK3AP1, TRIM69, CXCL10, PNPT1, ZCCHC2, LGALS9, PCLAF, IFNL2, E2F7, RTP4, TRIM21, CCL5, IL6, ASPM, CENPF, MYD88, PATL1, HOXB2, MAD2L1, BRI3BP, CXCL11, ACO1, GBP4, MX1, ETV7, PSMB9, LBR, CDCA3, OAS1, CDK1, CENPU, MT1HL1, PBK, PLAC8, OAS2, HLA-E, CD274, HMGB2, TMEM140, PPM1K, OASL, DEPDC1, JADE2, IFITM1, RNF213, IFNL1, GNB4, LAP3, SAT1, CMPK2, ZWINT, PARP9, EGR1, TRMT5, PLA1A, DHRS2, ATF4, APOL6, EIF2AK2, SLC16A1, PARP12, ZNF550, LAMP3, CYP2J2, PLSCR1, EPSTI1, USP18, SAMD9L, DDX60L, IFI44, RAD51AP1, RRM2, SHFL, H2AC25, WASL, BUB1, RIGI, SLC15A3, SP140L, ISG15, TTK, RACGAP1, CMTR1, CEP55, HERC5, SERPINB9, TAP2, ISG20, RASGRP3, IFIT1, SAMHD1, WARS1, IFI44L, NUSAP1, IFIT3, ZWILCH, TOP2A, NDRG3, RBBP8, ECT2, IFITM3, BATF2, NMI, NCAPG, HERC6, HELZ2, IFITM2, NLRC5, SP100
Column: 12859_2013_6782_MOESM11_ESM.xlsx-5372669651173624_add11-GeneSymbols
Caption: we have found 234 gens are highly significant (see details in the Additional file **11**)  Additional file 11: Table S11. Highly statistical significant differentially expressed genes between SARS-CoV and reference group (Mock) in lung epithelial cells. (XLSX 20 KB)

Paper: PMC4363349
